Paper: PMC7756973
Gene lists read by software from the paper's tables and supplementary files (Rummagene). Names were converted to human gene symbols, whatever the organism studied; row order is not kept.

Column: main.nxml--Marker
Caption: Tables 1, **2**  Antibodies Used for ImmunofluorescenceNANOGFOXA2GATA6SOX17GATA4DAB2
Genes (6): DAB2 FOXA2 GATA4 GATA6 NANOG SOX17
